Paper: PMC7523834
Gene lists read by software from the paper's tables and supplementary files (Rummagene). Names were converted to human gene symbols, whatever the organism studied; row order is not kept.

Column: medi-99-e22389-s001.docx-2-Hypermethyration
Caption: Supplemental Digital Content
Genes (17): FKBP11 ACTC1 FAM174B CYBA INSYN2A EYA4 DECR1 DOCK9 APC2 CDH6 GNAS DOCK1 CDKN1B CDH18 SERTM1 FAM149A CLRN1

Column: medi-99-e22389-s001.docx-2-Hypermethyration_1
Caption: Supplemental Digital Content
Genes (15): PCDHA12 PCDHA11 PCDHA2 HLA-DQB2 MEST MOV10L1 ILDR2 NTN4 HLA-G LRFN3 ICAM5 PCDHA10 KCNQ1 PCDHA1 PCDHA13

Column: medi-99-e22389-s001.docx-2-Hypermethyration_2
Caption: Supplemental Digital Content
Genes (18): TNXB RANBP1 PCDHAC1 PCDHA9 TRMT2A PCDHA6 PCDHA3 RCN3 PCDHA5 PCDHA7 PDX1 ZNF331 PCDHA8 ZFP36L2 TMEM134 TRIM31 SLC1A4 PCDHA4

Column: medi-99-e22389-s001.docx-2-Hypomethyration
Caption: Supplemental Digital Content
Genes (18): DNM2 MACF1 KLC1 CACNA1G AGA CSRP1 ANKH HOXA3 CD81 LYSET HS3ST6 CALD1 DDAH1 CTU2 BMP8A LSM7 COL23A1 LASP1

Column: medi-99-e22389-s001.docx-2-Hypomethyration_1
Caption: Supplemental Digital Content
Genes (16): TLNRD1 PTPRM PEG10 RGS7 MAP1LC3A PRR5 PDCL2 PRDM2 MACF1 MOAP1 PRR5-ARHGAP8 POU4F1 MTUS2 NKAIN3 RCOR1 PRRT1

Column: medi-99-e22389-s001.docx-2-Hypomethyration_2
Caption: Supplemental Digital Content
Genes (17): SKIL RNF166 TCN2 SPPL2B SMOC2 TGFA SLC25A4 GET1 TIMP2 SGCE SCAND3 TRIM47 RPTOR SORD RNF17 SORBS2 SBF2
